Paper: PMC12165729
Source: Rummagene, which extracts columns of genes from supplementary tables. Genes are given as human symbols even where the study used another organism, and not in the table's order.

Column: hoaf028_supplementary_data.docx-0-Gene
Genes (8): CYP19A1, ESR1, ESR2, GAPDH, GPER1, HSD17B1, HSD3B2, STAR
